Paper: PMC9181349
Gene lists read by software from the paper's tables and supplementary files (Rummagene). Names were converted to human gene symbols, whatever the organism studied; row order is not kept.

Column: ijms-23-06252.nxml--Gene_Name
Caption: system (ABI 7900HT Applied Biosystems, Bedford, MA, USA). The primer sequences were listed in **Table 1**  Gene primers sequence and their GenBank accession numberHMGB1TLR4MYD88TNF-αIL-1βcaspase-1NLRP3β-actinIL-6ASCIL-18NF-κB
Genes (7): CASP1, HMGB1, IL18, IL6, MYD88, NLRP3, TLR4
